Paper: PMC12538952 (part 5 of 6)
Gene lists read by software from the paper's tables and supplementary files (Rummagene). Names were converted to human gene symbols, whatever the organism studied; row order is not kept.

Column: 12864_2025_12133_MOESM10_ESM.xlsx-Supplementary_table_4_H-Unnamed_24
Genes (2426): A1CF, AAK1, AASDH, AASS, ABAT, ABCA1, ABCA13, ABCA4, ABCA9, ABCC11, ABCC2, ABCC6, ABCC9, ABCD3, ABCD4, ABCG1, ABCG5, ABHD17B, ABHD17C, ABHD3, ABHD6, ABI2, ABLIM1, ABLIM2, ABLIM3, ABR, ABRA, ABTB3, ACAP2, ACHE, ACOD1, ACOX2, ACP7, ACSL1, ACSL5, ACSS3, ACTL6A, ACTN2, ACTR1B, ACVR1B, ACVR1C, ADAM12, ADAM22, ADAMTS16, ADAMTS19, ADAMTS20, ADAMTS3, ADAMTS7, ADAMTS9, ADAMTSL1, ADARB1, ADARB2, ADAT2, ADCK1, ADCY10, ADCY2, ADCY8, ADD2, ADD3, ADGB, ADGRB3, ADGRF5, ADGRG5, ADGRL2, ADGRV1, ADK, ADNP, ADPRH, ADRA1A, ADSL, AFAP1L2, AFDN, AFF1, AFF3, AFG2A, AFP, AGAP1, AGBL1, AGBL2, AGBL3, AGK, AGMO, AGPAT4, AGPAT5, AGPS, AGR2, AGRN, AGTPBP1, AHI1, AIDA, AIG1, AK2, AK5, AKAP13, AKAP6, AKAP9, AKR1D1, AKT3, ALB, ALCAM, ALDH18A1, ALDH1A1, ALDH8A1, ALDOB, ALG11, ALK, ALKBH8, ALMS1, ALPK1, AMER2, AMOTL1, AMPH, AMTN, ANGPT1, ANGPT4, ANK3, ANKEF1, ANKH, ANKRD10, ANKRD16, ANKRD17, ANKRD24, ANKRD28, ANKRD44, ANKRD55, ANKRD6, ANKRD66, ANO1, ANO10, ANO2, ANO3, ANO5, ANO6, ANO9, ANTXR1, ANXA1, ANXA3, ANXA4, ANXA5, AOC2, AOPEP, AOX1, AP3B1, AP3M1, APBA1, APC, APH1B, APOB, APOD, APP, AQP3, AQR, ARAP2, ARB2A, ARFGEF1, ARFGEF3, ARFIP1, ARHGAP10, ARHGAP12, ARHGAP24, ARHGAP39, ARHGAP42, ARHGEF12, ARHGEF26, ARHGEF28, ARHGEF38, ARID1A, ARID1B, ARID5B, ARL14EP, ARMC3, ARMC9, ARNT2, ARPP21, ARSB, ARSJ, ART3, ASAH1, ASAP1, ASB2, ASB4, ASB7, ASPH, ASPM, ASTN1, ASTN2, ASXL3, ASZ1, ATAD2B, ATAD5, ATCAY, ATF2, ATF3, ATF6, ATG10, ATG13, ATG16L1, ATG4D, ATG5, ATG7, ATM, ATP10B, ATP10D, ATP13A1, ATP13A4, ATP13A5, ATP2A2, ATP2B1, ATP2B2, ATP2C1, ATP6V0A4, ATP6V0D2, ATP6V1C2, ATP6V1H, ATP8A1, ATP8A2, ATRNL1, ATXN1, ATXN10, AUH, AVL9, AVPR1B, AZI2, B3GALNT2, B4GALNT3, B4GALT4, BAALC, BAIAP2L1, BANF2, BANK1, BAZ1A, BAZ1B, BBS12, BCAP29, BCAR3, BCAS3, BCKDHB, BEAN1, BEND5, BEND7, BEST3, BFAR, BFSP2, BICC1, BICDL1, BIRC6, BLMH, BLNK, BMAL2, BMERB1, BMF, BMP6, BMPER, BPGM, BRCA1, BRDT, BRINP2, BRINP3, BST1, BTC, BTG4, BTLA, BUB3, C10orf90, C17orf67, C17orf78, C18orf32, C1D, C1GALT1, C1QTNF7, C1orf185, C1orf198, C1orf50, C2CD2, C2CD3, C3orf70, C6orf89, C7, C7orf25, C8orf34, C8orf48, C9orf85, CA10, CA13, CA8, CABCOCO1, CACNA1A, CACNA1B, CACNA1D, CACNA1E, CACNA2D1, CACNA2D3, CACNB2, CACNG6, CADM1, CADM2, CADPS2, CALB1, CALCR, CALD1, CALHM3, CALN1, CAMK1D, CAMK4, CAMSAP2, CAMTA1, CAPN2, CAPRIN2, CAPZA2, CARMIL1, CASD1, CASQ2, CAST, CBL, CBLB, CBLN1, CBY2, CC2D2A, CCDC102A, CCDC112, CCDC14, CCDC148, CCDC149, CCDC171, CCDC174, CCDC191, CCDC192, CCDC197, CCDC30, CCDC39, CCDC50, CCDC6, CCDC68, CCDC73, CCDC85A, CCDC88A, CCDC89, CCDC91, CCDC93, CCKAR, CCL17, CCL28, CCNF, CCNT2, CCNY, CCSER1, CCT8L2, CD109, CD14, CD1E, CD247, CD300LB, CD47, CD53, CD69, CD80, CD86, CD96, CDC14A, CDC73, CDCA7L, CDH1, CDH10, CDH12, CDH13, CDH18, CDH19, CDH2, CDH23, CDH6, CDH8, CDH9, CDHR1, CDK14, CDK5RAP2, CDK6, CDKAL1, CDKL2, CDKN2A, CDS1, CELF2, CELSR1, CEMIP, CENPC, CENPH, CENPL, CEP104, CEP112, CEP128, CEP152, CEP162, CEP290, CEP63, CEP70, CEP85L, CEP95, CERS3, CES3, CFAP161, CFAP20, CFAP221, CFAP263, CFAP45, CFAP54, CFAP57, CFAP58, CFAP61, CFAP95, CGNL1, CHCHD3, CHD9, CHFR, CHMP2A, CHMP4C, CHN1, CHN2, CHP1, CHRM5, CHRNA3, CHRNA5, CHRNA9, CHST11, CHST9, CHSY1, CIAPIN1, CIB2, CIMAP1C, CKAP5, CLASP1, CLCA2, CLCN3, CLCN6, CLDN1, CLDN12, CLDN16, CLDN8, CLEC3B, CLEC4D, CLGN, CLIC5, CLMN, CLN8, CLOCK, CLPB, CLRN1, CLVS2, CLYBL, CMBL, CMC1, CMPK2, CMSS1, CMTM6, CNBD1, CNGA3, CNGB3, CNIH3, CNKSR3, CNNM1, CNNM2, CNTLN, CNTN3, CNTN4, CNTN5, CNTN6, CNTNAP4, CNTNAP5, CNTRL, COA1, COBL, COG3, COG5, COL10A1, COL11A1, COL13A1, COL14A1, COL24A1, COL25A1, COL28A1, COL6A3, COL6A5, COL6A6, COL8A1, COLEC10, COLEC12, COLGALT2, COLQ, COMMD10, COMMD4, COP1, COPS4, CORIN, CORO2B, CP, CPA3, CPA4, CPA6, CPAP, CPB1, CPED1, CPLANE1, CPNE3, CPNE5, CPPED1, CPQ, CRACD, CRB1, CREB3L2, CREB5, CRHBP, CRIM1, CRP, CRPPA, CRTAC1, CRY2, CRYBG1, CRYGS, CRYL1, CSGALNACT1, CSGALNACT2, CSMD1, CSMD2, CSMD3, CSNK1G3, CSPG4, CSPP1, CSRNP3, CSRP2, CSTA, CTIF, CTNNA3, CTNNBL1, CTNND2, CTSL, CUBN, CUX1, CWC22, CWC27, CWF19L2, CXADR, CXCL12, CXCL8, CYBRD1, CYFIP2, CYYR1, DAAM1, DACH1, DAPK1, DAPK2, DARS1, DAW1, DCAF1, DCAF17, DCC, DCLK1, DCLK2, DCLRE1A, DDAH1, DDR1, DDX10, DDX4, DDX47, DDX54, DENND10, DENND1A, DENND1B, DEPDC1B, DEPDC5, DESI2, DEUP1, DGKB, DGKE, DGKG, DGKH, DHCR24, DHDDS, DHDH, DHRS9, DHX15, DHX16, DHX30, DHX32, DHX33, DHX37, DHX40, DIABLO, DIAPH3, DIP2A, DIP2B, DIPK1A, DIS3L, DIS3L2, DISC1, DISP1, DKK1, DLC1, DLG2, DLG5, DLGAP1, DLX6, DMC1, DMGDH, DMP1, DMXL2, DNAAF9, DNAH11, DNAH14, DNAH5, DNAH7, DNAH8, DNAH9, DNAJB11, DNAJC12, DNAJC17, DNAJC27, DNAJC5B, DNAJC7, DNER, DNM3, DNMBP, DOCK1, DOCK10, DOCK4, DOCK5, DOCK9, DOK5, DOK6, DOP1A, DPF3, DPP10, DPP4, DPP6, DPY19L2, DPYSL2, DRAM1, DRC9, DSC2, DSCAM, DSE, DSG1, DST, DTHD1, DTNA, DUOXA1, DUSP11, DUSP19, DYNC1I2, DYNC2LI1, DYSF, E2F5, E2F7, EBF2, EBF3, EBNA1BP2, EBPL, ECM2, EDARADD, EDEM3, EDIL3, EDN1, EDRF1, EEF1AKMT1, EEF1AKMT2, EFCAB11, EFEMP1, EFHB, EFR3A, EFR3B, EGLN1, EGLN3, EHBP1, EHD4, EHHADH, EIF2AK3, EIF2AK4, EIF2D, EIF3E, EIF4G3, ELAC2, ELAVL4, ELMO1, ELMOD1, ELP1, EMC1, EMCN, EMILIN2, EML1, EML6, EMP2, EMSY, ENGASE, ENOX1, ENPP2, ENPP4, ENPP6, ENTPD7, ENTREP2, EOGT, EPAS1, EPB41, EPB41L2, EPB41L3, EPC2, EPCAM, EPDR1, EPHA3, EPHA6, EPHB1, EPHB2, EPS15, EPS15L1, EPS8, EPSTI1, EPYC, ERAP2, ERC1, ERCC6L2, ERG, ESR1, ESRP1, ESRRB, ESRRG, ESYT2, ETFA, ETFDH, ETNPPL, ETS2, EVA1C, EVC, EVL, EXOC1, EXOC2, EXT1, EXT2, EXTL3, EYA1, EYA4, F13A1, F5, FA2H, FAF1, FAM111B, FAM131C, FAM135B, FAM13A, FAM171A1, FAM174B, FAM177B, FAM184A, FAM185A, FAM20B, FAM216B, FAM227A, FAM234A, FAM3C, FAM76B, FAM78B, FAM89A, FARP1, FARP2, FARS2, FASTKD1, FAT4, FAXC, FBLN1, FBN1, FBN2, FBP2, FBXL13, FBXL17, FBXL4, FBXO10, FBXO11, FBXO40, FBXO42, FBXW7, FCHSD2, FER, FER1L6, FETUB, FEZ2, FGF12, FGF14, FGF7, FGF9, FGGY, FGL1, FHDC1, FHIP1A, FHIP2A, FHL5, FHOD3, FIG4, FIGLA, FIS1, FLI1, FLNB, FLT1, FMN1, FMN2, FMNL2, FMO2, FMOD, FNDC3A, FNDC7, FNIP2, FNTB, FOCAD, FOLH1, FOXN3, FOXO3, FOXP1, FRAS1, FREM2, FREM3, FRMD3, FRMD4A, FRMD4B, FRMD6, FRRS1, FRY, FSIP1, FSTL4, FSTL5, FTMT, FYCO1, FYN, FZD1, FZD6, GAB1, GAB2, GABRA2, GABRG1, GABRG3, GABRR2, GAD2, GALNT10, GALNT11, GALNT13, GALNT14, GALNT17, GALNT18, GALNT2, GALR1, GANC, GAP43, GARIN2, GARIN6, GAS2, GAS7, GASK1B, GATA4, GBA3, GCH1, GCLC, GCNT3, GCSAM, GDA, GDAP1, GET1, GFOD1, GFOD2, GFPT1, GFRA1, GGCX, GIPC2, GJB2, GJB6, GJC3, GLDN, GLI3, GLP1R, GLRB, GLRX3, GLT1D1, GLYATL2, GMDS, GMPR, GNA14, GNAQ, GNG2, GNPAT, GNPTAB, GOLGA3, GOLGA7B, GOLIM4, GOPC, GOT1, GOT1L1, GPA33, GPAM, GPATCH2, GPHB5, GPHN, GPM6A, GPR137B, GPR156, GPR39, GPR55, GPR61, GPT2, GRAMD2B, GRB10, GRIA1, GRIA2, GRID2, GRIK2, GRIK3, GRIK5, GRIN2A, GRIP1, GRK5, GRM1, GRM5, GRM6, GRM7, GRXCR1, GRXCR2, GSAP, GSG1L, GSN, GSTCD, GSTO2, GTF2A1L, GTF2I, GTF3C1, GTF3C2, HAAO, HABP4, HACE1, HAPSTR1, HBP1, HCK, HCN1, HDIP1, HEATR4, HEATR5B, HEBP1, HELB, HELQ, HEMK2, HEPACAM2, HERC3, HERC5, HERC6, HERPUD1, HES1, HHAT, HHIPL2, HIP1, HIVEP1, HIVEP3, HLA-DOA, HLCS, HMCN1, HMGCLL1, HNRNPLL, HNRNPU, HOGA1, HOOK1, HOXB1, HPGD, HPGDS, HPS3, HPSE, HPSE2, HRC, HRG, HS1BP3, HS3ST5, HSD17B12, HSP90B1, HSPA12A, HSPA4L, HSPB8, HSPBAP1, HSPD1, HTR1B, HTR7, HVCN1, HYCC1, HYDIN, HYKK, ICA1, IDO2, IFFO2, IFIH1, IFNGR2, IFT140, IFT54, IFT80, IGF1R, IGF2BP1, IGFBP7, IGSF10, IGSF11, IGSF21, IKZF1, IL17D, IL18RAP, IL20RB, IL23R, IL38, IL7, IL7R, ILDR1, ILDR2, IMPA1, IMPG1, INPP4A, INPP4B, INPP5D, INPP5F, INSC, INTS13, INTS8, INTS9, IQGAP2, IRAG1, IRAK3, ISL2, ISM1, ITFG1, ITGA1, ITGA2, ITGA4, ITGA6, ITGA9, ITGAE, ITGB5, ITGB8, ITGBL1, ITPR1, ITPR2, IVNS1ABP, IWS1, JADE1, JAK1, JAK2, JARID2, JAZF1, JHY, JMY, KALRN, KANK1, KATNIP, KBTBD12, KCMF1, KCND3, KCNE3, KCNG4, KCNH1, KCNH8, KCNIP4, KCNJ15, KCNK1, KCNK10, KCNK2, KCNK9, KCNMA1, KCNN1, KCNN2, KCNN3, KCNQ3, KCNQ5, KCNT2, KCTD8, KDM2A, KDM4C, KDR, KHDRBS2, KIAA0825, KIAA1143, KIAA1549L, KIDINS220, KIF13A, KIF13B, KIF21A, KIF26B, KIF5C, KIF6, KLB, KLF12, KLF13, KLF3, KLF9, KLHL18, KLHL23, KLHL42, KLHL8, KLKB1, KLRF1, KLRF2, KLRK1, KMO, KMT2C, KPNA4, KPNA5, KPRP, KRT23, KRT72, KSR1, KSR2, LAMA2, LARGE1, LARP1, LARS2, LATS2, LCA5L, LCE3B, LCLAT1, LCOR, LCORL, LCP1, LCT, LDAH, LDLRAD3, LDLRAD4, LEPR, LGALS3, LHFPL2, LHPP, LIMCH1, LIMD1, LIN7A, LINGO1, LIPC, LIPI, LITAF, LMAN1L, LMBR1, LMCD1, LMNB1, LMOD2, LMTK2, LMX1A, LNX1, LONRF2, LOX, LOXL2, LOXL3, LOXL4, LPAR3, LPCAT3, LPIN1, LPP, LRBA, LRCH3, LRFN5, LRG1, LRGUK, LRIT1, LRP1B, LRP2, LRP4, LRP6, LRRC2, LRRC36, LRRC52, LRRC58, LRRC7, LRRC74A, LRRC9, LRRD1, LRRFIP2, LRRIQ1, LRRIQ4, LRRK1, LRRK2, LRRTM3, LSAMP, LSG1, LSM3, LTA4H, LTBP1, LTBP2, LTN1, LXN, LY6G6C, LYPD6, LYPD6B, LYSMD4, LZTFL1, MACROD1, MAGI2, MAK, MALRD1, MAMDC2, MAN1A1, MAP1B, MAP2K6, MAP3K1, MAP3K20, MAP3K21, MAP3K9, MAPDA, MAPK10, MAPK14, MAPK8, MAPK8IP3, MAPK9, MAPKAP1, MAPRE2, MARCHF11, MARCHF3, MARCHF6, MARK4, MARVELD1, MASP1, MB21D2, MBD3L1, MBLAC2, MBNL1, MBOAT1, MBOAT2, MBTPS1, MC5R, MCC, MCEE, MCF2L2, MCM3AP, MCM5, MCOLN2, MCTP1, MCTP2, MCUB, MDGA2, MDN1, ME1, ME3, MECR, MED10, MED12L, MED27, MEGF10, MEGF11, MEGF9, MEIKIN, MEIS2, MEMO1, MEPE, METTL13, METTL15, METTL25, MEX3D, MFHAS1, MGARP, MGAT4B, MGAT4C, MGAT5, MGMT, MIDEAS, MIEF1, MIER3, MINAR2, MINDY4, MIPEP, MKLN1, MLH1, MLKL, MMP15, MMP3, MMS22L, MNAT1, MNS1, MOB3B, MOCOS, MON2, MOXD1, MPDZ, MPHOSPH6, MPRIP, MPV17, MPZL1, MRAP2, MRAS, MREG, MRPL44, MRPS25, MRPS27, MRPS28, MRPS30, MRRF, MRS2, MS4A15, MS4A2, MSH2, MSH3, MSI2, MSR1, MSRA, MTA3, MTCH2, MTCL1, MTHFD1L, MTMR2, MTMR4, MTMR7, MTSS1, MTUS1, MUL1, MVB12B, MYBPC3, MYC, MYCBP2, MYH15, MYH2, MYH4, MYH7, MYL2, MYLIP, MYLK, MYO10, MYO16, MYO18B, MYO1B, MYO1D, MYO3B, MYO5A, MYO5B, MYO5C, MYO6, MYO7A, MYO9B, MYOF, MYPN, MYSM1, NAALADL2, NACC2, NAF1, NALCN, NANOS1, NAPEPLD, NARS2, NAV3, NBAS, NBEAL1, NCALD, NCAM2, NCAPG2, NCBP3, NCEH1, NCF4, NCKAP5, NCMAP, NCOA2, NCOA7, NCS1, NDE1, NDNF, NDRG4, NDST3, NDST4, NDUFAB1, NDUFS4, NEB, NEDD9, NEIL1, NEIL3, NEK10, NEK4, NEK5, NELL1, NELL2, NETO2, NEU2, NEUROD4, NEXN, NFATC2, NFE2L3, NFIC, NFKB1, NFXL1, NHLRC2, NHSL1, NIBAN1, NIPAL2, NIPAL3, NIPBL, NKD1, NKIRAS1, NLK, NLN, NMD3, NME7, NME8, NMNAT2, NNT, NOCT, NOL11, NOL12, NOL4, NOSTRIN, NOTCH2, NPL, NPNT, NPVF, NPY1R, NR2C2, NRAP, NRCAM, NRDC, NRDE2, NRG1, NRP1, NRP2, NRXN1, NSF, NSMCE2, NSUN7, NT5C1A, NT5C1B, NT5DC1, NT5DC3, NT5E, NTMT2, NTN1, NTPCR, NTRK3, NUBPL, NUDC, NUDCD1, NUDT9, NUFIP1, NUP107, NUP133, NUP54, NWD1, NWD2, NXPE3, NXPE4, NYAP2, OAS1, OBSCN, OCA2, OCIAD1, OLA1, OLFM2, OLFM3, OLIG1, OPALIN, OPN5, OPRL1, OPRM1, OR10W1, OR4K1, OR4K5, OR52N5, OR5B2, OR5K4, OR6C75, ORC4, ORC5, OSBP2, OSBPL3, OSBPL6, OSCAR, OSTN, OTOG, OTOGL, OTOL1, OTUD7A, OVCH1, OXGR1, OXR1, P2RX7, P3H1, P3H2, PACS1, PAG1, PAIP2B, PAK2, PAK5, PALLD, PAM, PAMR1, PAPPA, PAPPA2, PAPSS1, PAPSS2, PAQR5, PARD3, PARD3B, PARD6G, PARG, PARM1, PARP4, PARP8, PARPBP, PATJ, PAX3, PAX8, PAXIP1, PBX3, PC, PCBP3, PCCB, PCDH15, PCDH18, PCDH7, PCDH8, PCED1A, PCGF5, PCLO, PCM1, PCNX1, PCNX2, PCOLCE2, PCSK5, PCSK6, PDCD11, PDCD1LG2, PDCL, PDCL2, PDE11A, PDE1A, PDE1B, PDE1C, PDE3B, PDE4D, PDE5A, PDE6A, PDE7B, PDE8B, PDE9A, PDGFC, PDGFD, PDGFRA, PDGFRL, PDIA4, PDILT, PDLIM5, PDPK1, PDS5A, PDSS1, PDSS2, PDZRN4, PEAK1, PEBP4, PECAM1, PECR, PELI1, PER3, PEX1, PEX5L, PFKFB2, PGBD1, PGBD5, PGK2, PGM1, PGM5, PGR, PHACTR1, PHACTR2, PHF14, PHF20L1, PHF3, PHIP, PHLDB2, PHLPP1, PHYH, PIBF1, PIGB, PIGF, PIK3AP1, PIK3C2G, PIK3C3, PIK3R3, PINK1, PIP4K2A, PIP5K1B, PIPOX, PJA2, PKHD1, PKHD1L1, PKN2, PKNOX2, PKP2, PLA2G2C, PLA2G4D, PLA2G4F, PLA2G7, PLAAT5, PLAC8L1, PLB1, PLCE1, PLCH1, PLCL2, PLCXD3, PLD1, PLD5, PLEK, PLEKHA5, PLEKHA7, PLEKHB1, PLEKHM1, PLEKHM3, PLPBP, PLPP1, PLPP3, PLPP4, PLPPR1, PLPPR5, PLXDC1, PLXNA2, PMP2, PMS1, PNLIPRP3, POC1B, POC5, POFUT3, POGLUT2, POLR1A, POLR2M, POLR3E, PON1, POPDC2, POT1, POU2F1, PPA2, PPARGC1B, PPFIA1, PPFIBP2, PPIC, PPM1B, PPM1H, PPM1L, PPP1R12B, PPP1R21, PPP1R3A, PPP1R3E, PPP2R2B, PPP2R2C, PPP2R5A, PPP2R5E, PPP3CA, PPP3R1, PPP4R3A, PPP4R4, PPWD1, PRC1, PRCP, PRDM4, PRDM5, PREX1, PREX2, PRICKLE2, PRKAB2, PRKCB, PRKCE, PRKD1, PRKDC, PRKG1, PRKRA, PRMT2IP, PRMT3, PRMT7, PROKR1, PROSER1, PRPSAP1, PRTG, PSAP, PSD3, PSEN1, PSMA4, PSMD6, PSME4, PSMG1, PTCD3, PTCH1, PTCHD4, PTGER3, PTH, PTPN1, PTPN11, PTPN12, PTPN13, PTPN23, PTPN9, PTPRA, PTPRC, PTPRD, PTPRE, PTPRG, PTPRK, PTPRM, PTPRN2, PTPRO, PTPRQ, PTPRR, PTPRT, PTPRZ1, PUM2, PVALB, PVRIG, PYGL, PYROXD2, QKI, QRFPR, R3HCC1, R3HCC1L, R3HDM1, RAB10, RAB11FIP1, RAB11FIP4, RAB27B, RAB28, RAB30, RAB32, RAB33B, RAB37, RAB38, RAB3B, RAB3C, RAB3GAP1, RABEPK, RABGAP1, RABGGTA, RABL3, RAD50, RAD52, RAI14, RALB, RAMP3, RANBP10, RANBP3L, RAP1A, RAP1GAP2, RAPGEF4, RAPGEF6, RARB, RARRES1, RARS2, RASA2, RASAL2, RASSF9, RAVER2, RB1, RBFOX1, RBFOX2, RBM19, RBM20, RBM45, RBMS1, RBMS3, RBPJ, RCAN2, RCBTB1, RCBTB2, RCN3, RDX, REEP5, RELN, REV1, REV3L, REXO5, RFC1, RFC2, RFFL, RFTN1, RFX3, RFX4, RFX7, RFX8, RGL1, RGR, RGS20, RGS22, RGS5, RGS6, RGS8, RGSL1, RHBDD1, RHOBTB1, RHOJ, RIC1, RILPL1, RIMBP2, RIMS1, RIMS2, RIMS4, RIOX2, RMDN2, RNASEL, RNF130, RNF144B, RNF150, RNF152, RNF17, RNF175, RNF180, RNF212B, RNF7, RNMT, RNPC3, ROR2, RORB, ROS1, RPAP3, RPF2, RPGRIP1L, RPS5, RPS6KA2, RPTOR, RRAS2, RRBP1, RSPO2, RSU1, RTN4, RTP1, RUNDC3B, RUNX2, RYR2, RYR3, S100A12, S100A8, S100B, SAMD12, SAMD15, SAMD5, SAMSN1, SAP18, SAP30BP, SARS1, SASS6, SATB1, SBF2, SBSN, SBSPON, SCAMP1, SCAMP5, SCAPER, SCARA5, SCD5, SCEL, SCFD2, SCG5, SCHIP1, SCIN, SCN10A, SCN3A, SCN8A, SCNN1B, SCP2D1, SCRN1, SCUBE2, SDAD1, SDC1, SDCCAG8, SDK1, SDS, SEC22A, SEC23IP, SEC24B, SEC24D, SEC31B, SEC63, SEL1L, SEL1L3, SELL, SELP, SEMA3A, SEMA3C, SEMA3D, SEMA3E, SEMA4D, SEMA5A, SENP6, SENP7, SEPTIN11, SEPTIN12, SERGEF, SERINC5, SERPINA1, SERPINA11, SERPINB5, SERPINB7, SERPINB8, SERPINF1, SETBP1, SETD4, SETDB2, SFMBT2, SFSWAP, SFTA2, SGCD, SGCE, SGCG, SGCZ, SGMS1, SH2D4B, SH2D7, SH3BP4, SH3D19, SH3GL2, SH3PXD2A, SH3RF1, SH3RF3, SHANK2, SHC4, SHD, SHFL, SHLD1, SHOX2, SHROOM3, SHTN1, SI, SIAH3, SIK3, SIM1, SIMC1, SIN3A, SIPA1L1, SIPA1L2, SIRT6, SLAMF8, SLC10A2, SLC10A7, SLC12A6, SLC12A8, SLC14A2, SLC15A1, SLC15A5, SLC16A10, SLC16A9, SLC17A5, SLC18A2, SLC1A2, SLC22A1, SLC22A15, SLC22A3, SLC23A2, SLC24A3, SLC24A4, SLC25A12, SLC25A13, SLC25A17, SLC25A21, SLC26A8, SLC2A13, SLC30A8, SLC30A9, SLC31A1, SLC33A1, SLC35E1, SLC35E3, SLC35F3, SLC35F4, SLC35G2, SLC37A1, SLC39A11, SLC39A14, SLC41A2, SLC44A3, SLC44A5, SLC49A4, SLC4A10, SLC4A7, SLC4A8, SLC52A3, SLC6A2, SLC6A20, SLC6A3, SLC71A1, SLC7A1, SLC7A14, SLC7A2, SLC8A3, SLC9A9, SLC9B2, SLC9C1, SLCO1A2, SLCO2B1, SLCO3A1, SLCO4C1, SLCO5A1, SLF1, SLIT1, SLIT3, SLMAP, SMAP1, SMARCAL1, SMC4, SMC6, SMIM36, SMOC2, SMURF2, SNAP25, SNAP47, SNCAIP, SND1, SNRNP200, SNRPA1, SNTB1, SNTN, SNX29, SNX30, SNX31, SNX33, SNX4, SNX5, SNX9, SOHLH2, SORBS1, SORBS2, SORCS1, SORCS3, SOX6, SP110, SPAG1, SPAG17, SPAG9, SPATA16, SPATA17, SPCS2, SPDL1, SPEN, SPHKAP, SPINK5, SPIRE1, SPMIP4, SPMIP7, SPOCD1, SPTB, SPTBN1, SPTLC1, SPTLC2, SPTLC3, SRBD1, SRFBP1, SRGAP1, SRGAP3, SRP72, SRPK2, SRRM4, SSBP3, SSUH2, SSX2IP, ST6GALNAC5, ST8SIA1, ST8SIA2, ST8SIA6, STAB2, STAG1, STARD13, STARD5, STAT1, STAT4, STAT5B, STAU2, STIM1, STIM2, STK10, STK32B, STMN2, STMND1, STON1, STPG1, STPG2, STPG4, STRIP2, STX18, STX6, STX7, STXBP3, STXBP4, STXBP5, STXBP6, STYXL2, SUCLA2, SUCLG1, SUCLG2, SUDS3, SUFU, SULF1, SULT1E1, SUPT3H, SUSD4, SV2B, SV2C, SVOPL, SWAP70, SYK, SYNDIG1L, SYNE1, SYNE2, SYNPO2, SYNPR, SYT1, SYT13, SYT14, SYT17, SYT9, SYTL3, TAAR2, TACR3, TAF2, TAF4, TAF5, TAL2, TANGO6, TAPT1, TARBP1, TARS1, TARS3, TASP1, TBC1D19, TBC1D22A, TBC1D23, TBC1D2B, TBC1D30, TBC1D32, TBC1D5, TBCE, TBCK, TBX15, TBX20, TBXT, TCEA3, TCERG1L, TCF20, TCF4, TCF7L1, TCN2, TCP11L1, TDRD1, TDRD15, TDRD9, TEC, TECPR1, TECPR2, TECR, TEDDM1, TEK, TEKT5, TENM2, TENM4, TENT4B, TEP1, TERF1, TET1, TEX14, TEX2, TEX26, TEX35, TFDP2, TFEC, TFF2, TFPI2, TG, TGFBR3, THADA, THBS4, THNSL2, THRB, THSD7A, THSD7B, THUMPD2, TIAM1, TIMD4, TINAG, TLDC2, TLL2, TLR6, TM4SF1, TM4SF19, TM4SF4, TMC1, TMC5, TMCO1, TMEM100, TMEM106B, TMEM108, TMEM117, TMEM120B, TMEM131L, TMEM132C, TMEM14A, TMEM150A, TMEM165, TMEM185B, TMEM231, TMEM232, TMEM236, TMEM26, TMEM266, TMEM268, TMEM33, TMEM38B, TMEM39A, TMEM71, TMEM97, TMIGD1, TMPRSS11F, TMPRSS15, TMTC2, TNFAIP8, TNFRSF19, TNIK, TNNI3K, TNRC6C, TNS3, TOMM20L, TOPBP1, TOX2, TP53BP2, TP63, TPD52, TPH2, TPK1, TPRG1, TPST1, TPST2, TRABD2B, TRAF1, TRAK1, TRAM2, TRAPPC11, TRAPPC3L, TRAPPC9, TRAT1, TRHDE, TRHR, TRIM11, TRIM26, TRIM27, TRIM28, TRIM36, TRIM67, TRIM71, TRMT11, TRMU, TRNT1, TRPA1, TRPC3, TRPC4, TRPC7, TRPM3, TRPM8, TRPS1, TRPV6, TRRAP, TRUB1, TSEN2, TSHR, TSNARE1, TSPAN14, TSPAN3, TTC17, TTC28, TTC3, TTC7B, TTLL11, TTLL5, TTLL8, TUB, TUBGCP4, TUFT1, TULP4, TUSC3, TVP23A, TXK, TXNDC12, TXNDC16, TXNL4A, U2SURP, UBE2E3, UBE2M, UBE2Q2, UBE2W, UBE4B, UBIAD1, UBR3, UBR4, UBXN7, UCHL1, UFL1, UGCG, UGGT2, UGP2, UGT2A2, UHRF2, ULK3, ULK4, UMAD1, UMPS, UNC13A, UNC5D, UNC80, UPK1B, UPP1, UQCC2, URB2, USP13, USP18, USP28, USP30, USP34, USP40, USP45, USP46, USP48, USP53, USP54, UST, UTP18, UTRN, UVRAG, VAV3, VEGFC, VEPH1, VIPR2, VIT, VOPP1, VPS37A, VPS54, VPS8, VRK1, VRK2, VSNL1, VSTM4, VSTM5, VTI1A, VWA5B1, VWA8, VWC2, VWF, WARS2, WASL, WBP2NL, WDFY1, WDFY2, WDFY3, WDPCP, WDR27, WDR3, WDR33, WDR43, WDR64, WDR7, WDR70, WFDC10A, WFDC11, WFDC2, WIPI1, WLS, WNT2, WNT3A, WRN, WSCD2, WT1, WTIP, WWC2, WWTR1, XIRP2, XKR5, XKR9, XPNPEP1, XPO4, XPO6, XPO7, XPR1, XRCC1, XRCC4, XRN2, XXYLT1, XYLT1, YARS1, YIPF1, YIPF7, ZBBX, ZBTB11, ZBTB37, ZBTB40, ZBTB45, ZBTB5, ZC3H12D, ZC3H8, ZCCHC7, ZCWPW1, ZDHHC13, ZDHHC14, ZDHHC17, ZDHHC2, ZEB1, ZFAT, ZFHX4, ZFYVE9, ZHX3, ZMAT3, ZMAT4, ZMPSTE24, ZMYM2, ZMYM4, ZNF132, ZNF148, ZNF212, ZNF236, ZNF248, ZNF26, ZNF264, ZNF292, ZNF304, ZNF365, ZNF383, ZNF384, ZNF385B, ZNF407, ZNF423, ZNF518A, ZNF521, ZNF608, ZNF622, ZNF704, ZNF804B, ZNF827, ZNF862, ZNFX1, ZPBP, ZPLD1, ZRANB1, ZRANB3, ZSCAN12, ZSCAN23, ZSCAN31, ZSWIM3, ZSWIM9

Column: 12864_2025_12133_MOESM10_ESM.xlsx-Supplementary_table_4_I-Unnamed_5
Genes (310): AATF, ADAMTS17, ADAMTS19, ADAMTSL1, ADAMTSL3, ADARB1, ADCY3, AFG1L, AGAP1, AGBL1, AK5, AK8, AKAP11, ALOX15B, ALX4, AMPD1, ANKH, ANKRD28, ANKRD44, ANKS1A, ANXA10, ARAP2, ARHGEF28, ARL5B, ARL9, ARMC3, ATG4C, AVL9, AVPI1, BABAM2, BARX2, BCHE, BCL11A, BICC1, BMP5, BNC2, BTD, BUD23, C1R, C1orf141, CACNA1E, CALN1, CASR, CATSPERG, CCNE1, CCSER1, CD226, CDC40, CDC42BPA, CDH6, CELF2, CEP135, CFAP58, CHD7, CKAP2L, CLASP1, CLEC19A, CLN3, CLOCK, CLSTN2, CMPK2, CNKSR3, CNNM1, COG5, COL24A1, COL25A1, COL6A6, CPEB1, CREB5, CRTAC1, CSTF1, CTTN, CYGB, DAAM2, DAPK2, DCT, DCTD, DESI1, DHX33, DIAPH3, DLC1, DNAH14, DNAH9, DNAJC6, DNMBP, DOCK7, DPEP2, DPYD, DRC11, DSCAM, DST, DTWD1, ECM1, EEF2K, EGFLAM, ENOPH1, EPHA5, EPHB1, EPHX1, EPHX2, ERC2, ESR1, EXT2, FAXDC2, FBN3, FBXO30, FBXW4, FGF10, FGL2, FIG4, FKBP8, FOXJ2, FOXJ3, FOXK1, FOXP1, GABRG3, GALNT15, GAPVD1, GARNL3, GK5, GLMN, GOLGA7B, GOT1, GRM1, GSTO2, HABP4, HBP1, HCRTR2, HECW2, HGD, HID1, HOGA1, HPSE2, IL12RB2, IL17RD, IL2RB, IL6, IL7R, INPP4A, ITGA1, ITGA2B, ITPRIP, KIAA0753, KIAA0930, KLHL3, KMT2C, LAMA2, LAMA3, LARP1B, LATS2, LIPC, LMX1B, LOXL2, LRRC8C, LYST, MALRD1, MANEA, MAP2, MAP3K5, MAP7, MBNL2, MCM3AP, MDGA1, MED27, MGAT4C, MINDY3, MR1, MROH8, MRTFB, MSI1, MTMR12, MTMR7, MVB12B, MYCBP2, MYH10, MYO1A, MYO7A, NCOA2, NDNF, NDUFS4, NEK6, NGEF, NHSL1, NID2, NLRP1, NOA1, NPTX2, NPY, NSG2, NT5C2, NTN1, NTSR1, NUP214, NUP42, OR8J2, OSBPL8, OTULIN, OXNAD1, P4HA3, PAK6, PARN, PARVA, PAX2, PCDH15, PCDHA12, PDCL2, PDE1C, PDE4D, PDGFRA, PDZD7, PEBP4, PGAP2, PHF14, PI15, PIBF1, PIK3R5, PKNOX2, PLCB4, POLR2B, POPDC1, PPFIBP2, PPM1D, PPM1L, PPME1, PRDM5, PREP, PRKAG3, PRKG1, PRPSAP1, PSMD8, PTPN4, QRFPR, RAB38, RAD54L, RASGRF2, RASGRP4, RBL2, RCN3, RERE, RFTN1, RHOB, RICTOR, RIPOR3, RNF17, ROR1, RPAIN, RPTOR, RRP12, RTRAF, SACK1B, SAP18, SCAMP1, SDHAF4, SDK2, SEC24B, SEMA5A, SESTD1, SFXN3, SGIP1, SIPA1L3, SLC35D1, SLC39A11, SLC44A1, SLC68A1, SLC6A15, SLK, SMCHD1, SMOC1, SORBS1, SORCS3, SPACA9, SPAG17, SPATA16, SPEN, SPINT1, SPTLC2, SRD5A3, SRP68, ST6GALNAC5, SUFU, SYN2, SYT17, SYT5, SYT9, TACC1, TCEA3, TENM2, TENM4, TLE1, TMEM165, TMF1, TMPRSS11D, TMTC2, TNIP3, TOMM70, TOPBP1, TRAPPC9, TRIO, TSEN2, TSPAN5, TTC3, TUBE1, UBAC2, UBE4B, VTI1A, WDPCP, XRCC6, YPEL2, ZNF583, ZNF804B

Column: 12864_2025_12133_MOESM10_ESM.xlsx-Supplementary_table_4_I-Unnamed_24
Genes (304): AATF, ADAMTS17, ADAMTS19, ADAMTSL1, ADAMTSL3, ADARB1, ADCY3, AFG1L, AGAP1, AGBL1, AK5, AK8, AKAP11, ALOX15B, ALX4, AMPD1, ANKH, ANKRD28, ANKRD44, ANKS1A, ANXA10, ARAP2, ARHGEF28, ARL5B, ARL9, ARMC3, ATG4C, AVL9, AVPI1, BABAM2, BARX2, BCHE, BCL11A, BICC1, BMP5, BNC2, BTD, BUD23, C1R, C1orf141, CACNA1E, CALN1, CATSPERG, CCNE1, CCSER1, CD226, CDC40, CDC42BPA, CDH6, CELF2, CEP135, CFAP58, CHD7, CKAP2L, CLASP1, CLEC19A, CLN3, CLOCK, CLSTN2, CMPK2, CNKSR3, CNNM1, COG5, COL24A1, COL25A1, COL6A6, CPEB1, CREB5, CRTAC1, CSTF1, CTTN, CYGB, DAAM2, DAPK2, DCT, DCTD, DESI1, DHX33, DIAPH3, DLC1, DNAH14, DNAH9, DNAJC6, DNMBP, DOCK7, DPEP2, DPYD, DRC11, DSCAM, DST, DTWD1, ECM1, EEF2K, EGFLAM, ENOPH1, EPHA5, EPHB1, EPHX2, ERC2, ESR1, EXT2, FAXDC2, FBN3, FBXO30, FBXW4, FGF10, FGL2, FIG4, FOXJ2, FOXJ3, FOXK1, FOXP1, GABRG3, GALNT15, GAPVD1, GARNL3, GK5, GLMN, GOLGA7B, GOT1, GRM1, GSTO2, HABP4, HBP1, HCRTR2, HECW2, HGD, HID1, HOGA1, HPSE2, IL12RB2, IL17RD, IL2RB, IL7R, INPP4A, ITGA1, ITGA2B, ITPRIP, KIAA0753, KIAA0930, KLHL3, KMT2C, LAMA2, LAMA3, LARP1B, LATS2, LIPC, LMX1B, LOXL2, LRRC8C, LYST, MALRD1, MANEA, MAP2, MAP3K5, MAP7, MBNL2, MCM3AP, MDGA1, MED27, MGAT4C, MINDY3, MR1, MROH8, MRTFB, MSI1, MTMR12, MTMR7, MVB12B, MYCBP2, MYH10, MYO1A, MYO7A, NCOA2, NDNF, NDUFS4, NEK6, NGEF, NHSL1, NID2, NLRP1, NOA1, NPTX2, NPY, NSG2, NT5C2, NTN1, NTSR1, NUP214, NUP42, OR8J2, OSBPL8, OTULIN, OXNAD1, P4HA3, PAK6, PARN, PARVA, PAX2, PCDH15, PCDHA12, PDCL2, PDE1C, PDE4D, PDGFRA, PDZD7, PEBP4, PGAP2, PHF14, PI15, PIBF1, PIK3R5, PKNOX2, PLCB4, POLR2B, POPDC1, PPFIBP2, PPM1D, PPM1L, PPME1, PRDM5, PREP, PRKG1, PRPSAP1, PSMD8, PTPN4, QRFPR, RAB38, RAD54L, RASGRF2, RASGRP4, RBL2, RCN3, RERE, RFTN1, RICTOR, RIPOR3, RNF17, ROR1, RPAIN, RPTOR, RRP12, RTRAF, SACK1B, SAP18, SCAMP1, SDHAF4, SDK2, SEC24B, SEMA5A, SESTD1, SFXN3, SGIP1, SIPA1L3, SLC35D1, SLC39A11, SLC44A1, SLC68A1, SLC6A15, SLK, SMCHD1, SMOC1, SORBS1, SORCS3, SPACA9, SPAG17, SPATA16, SPEN, SPINT1, SPTLC2, SRD5A3, SRP68, ST6GALNAC5, SUFU, SYN2, SYT17, SYT5, SYT9, TACC1, TCEA3, TENM2, TENM4, TLE1, TMEM165, TMF1, TMPRSS11D, TMTC2, TNIP3, TOMM70, TOPBP1, TRAPPC9, TRIO, TSEN2, TSPAN5, TTC3, TUBE1, UBAC2, UBE4B, VTI1A, WDPCP, XRCC6, YPEL2, ZNF583, ZNF804B

Column: 12864_2025_12133_MOESM10_ESM.xlsx-Supplementary_table_4_J-Unnamed_5
Genes (834): AASDH, ABCA10, ABCA12, ABCB5, ABCC1, ABCC3, ABCC9, ABI1, ABLIM1, ACAP2, ACSBG1, ACSL5, ACTR8, ADAD1, ADAM12, ADAMTS12, ADAMTS14, ADAMTS16, ADAMTS3, ADAMTS7, ADCK1, ADCY2, ADCY5, ADCY8, ADGRB3, ADGRD1, ADGRG6, ADGRL4, ADGRV1, ADK, AFAP1, AGPS, AGTR1, AGXT2, AHNAK, AIRIM, AK5, AK7, AK8, AKAP13, AKAP6, ALCAM, ALG14, ALPK1, ALX4, AMPD1, AMTN, ANK3, ANKEF1, ANKRD44, ANKRD55, ANKRD66, ANO10, AP1AR, APBB1IP, APOLD1, ARB2A, ARFGEF1, ARFGEF2, ARHGAP20, ARHGAP21, ARHGAP24, ARHGAP42, ARMC3, ARSB, ASAP1, ASB10, ASTE1, ATG7, ATP13A4, ATP13A5, ATP1B1, ATP6V1C2, ATXN2, ATXN7, B4GALNT3, B4GALT6, BBS12, BCAT1, BCO1, BEND6, BEND7, BFSP2, BMERB1, BMPR1B, BPI, BPNT1, BRDT, BSDC1, BUB3, C10orf90, C1GALT1, C1orf105, C2CD3, C3orf70, CA10, CA8, CACNA1D, CACNA2D3, CACNB2, CARD6, CCDC148, CCDC158, CCDC175, CCDC186, CCDC83, CCL28, CCNA1, CCNY, CCSER1, CD83, CD86, CD96, CDCA7L, CDCA8, CDH13, CDH18, CDH26, CDH6, CDH9, CDK5RAP1, CDK6, CDKL1, CDS2, CELF2, CEP112, CEP250, CEP85L, CERS3, CERS6, CFAP90, CGNL1, CHCHD3, CHL1, CHMP4B, CHMP4C, CHN1, CHN2, CHST10, CKMT2, CLEC16A, CLN8, CLVS2, CNBD1, CNIH3, CNNM2, CNTN1, CNTN4, CNTN5, COBLL1, COL11A1, COL1A2, COL24A1, COL4A4, COL8A1, CPA6, CPEB3, CPNE8, CPPED1, CREB3L2, CREG2, CSKMT, CSMD1, CSMD3, CSNK1G1, CSPP1, CTIF, CTNNBL1, CUBN, CUL3, CWC25, CYB5R4, CYFIP2, CYS1, CYYR1, DAAM1, DAB2IP, DACH1, DAW1, DBX2, DCAF1, DCAF13, DCAF17, DCC, DCLK1, DCLRE1A, DDX4, DENR, DERA, DGKB, DIS3L2, DLC1, DLD, DLG2, DLGAP1, DNAI7, DNAJA4, DNAJC13, DNER, DNM3, DOCK4, DOCK5, DOCK8, DOK6, DPF3, DPP10, DPT, DPYD, DPYSL5, DRD3, DSC2, DSC3, DUSP11, DYM, DYNC1H1, DZIP3, E2F7, EDN3, EEF1AKMT1, EFL1, EFNB2, EHD4, ELMOD1, ELOVL6, ELP4, ELP6, EMB, EMILIN2, EML1, EML5, ENAH, ENDOD1, ENGASE, EP300, EPB41, EPB41L4A, EPC1, EPHA1, EPHA3, EPHA7, EPM2A, EPS8, EPSTI1, ESCO1, ETS1, ETV6, EYA1, EYA2, F11R, FAM162A, FAM178B, FAM217B, FAM240A, FAM3D, FAR2, FARP1, FARSB, FASTKD1, FBN1, FBXL2, FCGR1A, FER, FERMT1, FGF2, FGFR2, FHIP1A, FILIP1, FILIP1L, FLNB, FMN2, FMNL2, FN1, FNDC1, FOCAD, FOXN3, FRMD3, FRMD4A, FRRS1, FSHR, FSTL4, FUT8, G2E3, GABRG3, GABRP, GALNT7, GALNT9, GALNTL5, GAP43, GAS2, GASK1A, GASK1B, GBE1, GCC2, GCNT1, GDA, GDAP1, GHITM, GHR, GHRHR, GIPC2, GLI3, GLRA3, GLT1D1, GNA13, GNAL, GNAQ, GNB4, GOLGA5, GOLT1A, GOT1, GPC5, GPD2, GPHN, GPNMB, GPR139, GPR161, GREB1L, GRID2, GRIN2B, GSAP, GTF2A1L, GUCY2C, GULP1, GYS2, HBE1, HCN1, HDAC9, HDDC3, HECW2, HERC5, HESX1, HEXD, HEY2, HIPK2, HNF1B, HOMER1, HOOK1, HORMAD2, HPGDS, HPSE, HPSE2, HS3ST5, HSD11B1, HSF5, HSP90AB1, HTR7, HYDIN, IBSP, ICE2, IDH2, IFT80, IFT88, IGSF11, IGSF3, IKZF2, IL17D, INPP5B, INSYN2B, IPO11, IQCF5, IRAG2, ISM1, ISY1, ITGA6, ITGA8, ITGA9, ITGB2, ITGB3, ITGBL1, ITIH5, ITPR1, ITPR2, ITPRID1, JADE2, JAM2, JCAD, JMY, KANK1, KAT8, KBTBD8, KCNA6, KCNE3, KCNH7, KCNIP1, KCNJ1, KCNQ1, KCNU1, KCTD3, KHDRBS2, KIAA0232, KIAA1217, KIAA1549L, KIF11, KIZ, KLC1, KLF11, KLF12, KLHL1, KLHL42, KRR1, KRT72, KRT73, LAMB1, LCP1, LCT, LEF1, LHCGR, LIMCH1, LIN28B, LIPG, LMBRD1, LMTK2, LNX1, LONRF2, LPGAT1, LPIN2, LPP, LRBA, LRCH1, LRFN5, LRRC31, LRRC7, LRRC9, LRRIQ1, LRRIQ4, LSAMP, LSG1, LTBP1, MAGI2, MAL2, MALRD1, MALT1, MAMDC2, MAN1A1, MAN1C1, MAP3K19, MAP4K5, MAPK10, MAPT, MARCHF10, MAST4, MCF2L2, MCOLN2, MDGA2, MED12L, MED27, MED28, METTL15, MGAT4C, MICU2, MIER3, MMRN1, MNAT1, MOB3B, MORC1, MOS, MPPED2, MRAP2, MREG, MRPL3, MRPL48, MRPS28, MRTFB, MTARC1, MTCL3, MTHFD1, MTOR, MTSS1, MTUS1, MTX2, MYDGF, MYEF2, MYH15, MYL4, MYLK, MYO16, MYO1H, MYO3A, MYO3B, MYO5A, MYO5B, MYO7A, MYO7B, MYOF, MYOM1, MYOM3, NAA20, NALCN, NALF1, NCALD, NCAM2, NCOA2, NDST4, NEBL, NEK11, NELL1, NELL2, NEURL1, NEURL3, NFKB1, NID2, NINL, NIPAL2, NIPBL, NLGN1, NLN, NME7, NMNAT2, NMRK1, NMT1, NMT2, NOL10, NOL4, NOX5, NPAS2, NPR2, NRAP, NRDE2, NSG2, NSUN6, NT5E, NTRK3, NTS, NUP107, NUP133, NUP93, NUP98, OCSTAMP, OLFM2, OPALIN, OR51B4, OR51I1, OR51I2, OR5J2, OR8K1, OTOL1, OTULIN, PAAF1, PAG1, PARD3, PARD3B, PARN, PARP11, PATJ, PAX7, PBX4, PCCA, PCDH15, PCDH17, PCOLCE2, PCSK5, PCSK6, PDE10A, PDIA5, PDIA6, PEAK1, PECR, PGM2L1, PHACTR1, PHACTR3, PHC2, PID1, PIK3AP1, PIP4K2A, PITPNB, PITPNC1, PITPNM3, PJA2, PKD1L3, PKHD1, PKM, PKNOX1, PKP2, PKP4, PLA2G12B, PLB1, PLBD1, PLCH1, PLEKHA5, PLPPR4, PMS2, PON1, PPA2, PPARGC1B, PPCDC, PPP1R3C, PPP2R3A, PPP2R5C, PPP3CA, PPP4R1, PRELID3A, PRICKLE2, PRKAG2, PRKCH, PRKG1, PRMT2IP, PRPF18, PSD3, PSEN2, PSMD1, PSMF1, PTCD2, PTCHD4, PTGER2, PTK2B, PTPN12, PTPRM, PTPRQ, PTPRR, PXK, QTMAN, RAB11FIP4, RAB30, RAB31, RAB3C, RAB3GAP1, RAB6A, RALA, RALBP1, RAP1GAP, RASEF, RASGRF2, RASSF8, RB1CC1, RBM48, RBMS1, RCOR1, RCSD1, RDX, RELCH, RELN, RGS18, RGS8, RIC1, RIF1, RIMBP2, RIMS1, RIN2, RNF180, RNF216, RNF43, ROBO2, ROR1, RORA, ROS1, RPP14, RPS3, RPSA, RSPH4A, RSPO2, RSU1, RTCA, RTTN, RUNDC3B, RYR3, SAMD4A, SAMD5, SAMHD1, SCAPER, SCLT1, SDAD1, SEC22A, SEC24A, SEL1L2, SEMA5A, SERGEF, SERINC1, SETBP1, SETX, SFXN5, SGCD, SGCG, SGMS1, SH2D7, SH3BGR, SH3D19, SH3PXD2A, SH3PXD2B, SH3RF1, SH3RF3, SHANK2, SHC3, SHC4, SHQ1, SHROOM3, SIPA1L1, SLC16A9, SLC25A13, SLC28A2, SLC2A13, SLC2A2, SLC35F1, SLC39A11, SLC41A2, SLC49A4, SLC4A4, SLC6A20, SLC9C2, SLCO1A2, SLCO1C1, SMCHD1, SMG8, SMIM7, SMOC1, SND1, SNRPD1, SNTG1, SNX29, SOAT1, SORCS1, SORCS3, SPAG17, SPHKAP, SPON1, SPPL2C, SPTB, SPTLC1, SPTLC2, SPTLC3, SRD5A1, SRPK2, ST18, ST6GAL1, STAT5A, STAU2, STK38L, STK39, STRAP, STX8, STXBP5L, STXBP6, SUCLG2, SUSD6, SV2B, SYNPR, SYT1, SYT14, TACC2, TAF1B, TAF4, TAPT1, TAS2R41, TAS2R60, TBC1D8, TBL1XR1, TCF7L1, TDRD9, TEAD1, TECPR2, TEKT5, TFB1M, TGM2, THADA, THSD7B, TIGD6, TLE1, TLK2, TMCO2, TMEM174, TMEM186, TMEM231, TMEM266, TMEM38A, TMEM51, TMPRSS2, TMPRSS3, TMTC2, TMTC4, TNC, TNFRSF21, TNRC6B, TNS3, TOX2, TOX3, TP63, TPD52, TPST1, TRARG1, TRHR, TRPA1, TRPC4AP, TRPC6, TRPM6, TRPV5, TRRAP, TSPYL1, TTC23, TTC3, TTC7B, TXNDC11, TXNDC15, TXNDC16, UBAP1L, UBE3D, UBP1, UBQLN3, UGGT1, UNC5C, USP28, USP43, USP46, USP48, USP6NL, VAMP3, VAPA, VGLL2, VGLL4, VMP1, VPS13C, VPS50, VRK1, WDR45B, WDR49, WLS, WNT9B, WWTR1, XDH, XPO4, XXYLT1, YIPF2, ZBBX, ZBTB7C, ZC3H7A, ZCCHC4, ZFAT, ZKSCAN7, ZNF132, ZNF175, ZNF341, ZNF438, ZNF536, ZNF609, ZNF614, ZNF704
